Gene lists read by software from the paper's tables and supplementary files (Rummagene). Names were converted to human gene symbols, whatever the organism studied; row order is not kept.

Genes (7): SLC2A3, EPAS1, MAPK14, SAT1, TLR4, GAPDH, PGD
Column: br-22-01-01894.nxml-Table_I-Gene_name

Genes (240): CDO1, AGPAT3, HSF1, SAT1, YY1AP1, GCH1, EPAS1, AKR1C3, DNAJB6, SLC1A5, MAP3K5, SQSTM1, CAPG, TFR2, TLR4, PRDX1, MAPK14, SP1, SLC2A8, PCK2, KLHL24, ZFP69B, AURKA, VDAC2, FLT3, WIPI1, SLC2A6, MAPK3, GABPB1, ATM, CHAC1, FTH1, NOX5, HERPUD1, ACSL3, SNX4, ATP5MC3, HSD17B11, OTUB1, NFS1, HAVCR1, CDKN1A, EGFR, ARRDC3, EGLN2, RELA, EIF2S1, JUN, ZNF419, BECN1, ULK2, STMN1, GPX2, HIF1A, ATG4D, VEGFA, TXNRD1, ALOX15, FTL, NOX3, PROM2, HSPB1, PML, DDIT3, DUSP1, SELENOS, ATG5, IREB2, CHMP6, NOX1, SESN2, CEBPG, HSPA5, DRD5, MYB, PIK3CA, NF2, RIPK1, ALOX12B, HRAS, BMAL1, CS, CBS, SLC38A1, GPT2, ANGPTL7, KRAS, CD44, PSAT1, MIOX, MAFG, SLC3A2, FANCD2, SLC2A14, TSC22D3, PRDX6, ZFP36, NGB, SLC7A5, PGD, NOX4, NFE2L2, ATG13, HAMP, CISD1, MAPK1, ACSF2, TMBIM4, ISCU, HMOX1, RPL8, YWHAE, HBA1, UBC, MT1G, LAMP2, IFNG, DDIT4, SLC2A3, HELLS, BRD4, GLS2, SRXN1, SOCS1, PRKAA1, STAT3, ALOX12, ALOXE3, AKR1C2, ANO6, MAP1LC3A, PEBP1, FADS2, IL6, TP53, CAV1, ALOX5, LURAP1L, ACVR1B, FTMT, HIC1, EMC2, ATP6V1G2, ZEB1, KEAP1, CXCL2, NCOA4, ENPP2, PTGS2, SCP2, RB1, MTDH, VLDLR, AKR1C1, PLIN4, FBXW7, ASNS, STEAP3, ACO1, TF, GDF15, SLC7A11, TNFAIP3, NOS2, JDP2, ABCC1, GABARAPL1, BACH1, TFAP2C, EIF2AK4, LPCAT3, SCD, RRM2, GOT1, IDH1, WIPI2, SLC40A1, ATG16L1, TFRC, NQO1, ELAVL1, ATF3, GCLC, BAP1, HILPDA, IL33, SLC2A12, TP63, DUOX2, HNF4A, TXNIP, MUC1, DRD4, TGFBR1, MT3, CISD2, RGS4, GABARAPL2, CDKN2A, ULK1, NCF2, HMGB1, PHKG2, TUBE1, BNIP3, DUOX1, CHMP5, LONP1, NRAS, OXSR1, ALB, ALOX15B, ACSL4, SRC, XBP1, SLC2A1, FH, ATF4, CYBB, G6PD, MAPK8, CARS1, NNMT, MAPK9, ATG3, MTOR, SIRT1, GPX4, LPIN1, PRKAA2, CA9, DPP4, ATG7, PANX1, TRIB3, BID, AIFM2, SLC1A4, PLIN2, SETD1B
Column: Supplementary_Data2.xlsx-259_FRGs-Unnamed_1

Genes (5): EPAS1, SLC2A3, PGD, TLR4, MAPK14
Column: Supplementary_Data3.pdf-0-Gene

Paper: PMC11609609
